Gene lists read by software from the paper's tables and supplementary files (Rummagene). Names were converted to human gene symbols, whatever the organism studied; row order is not kept.

Genes (5): EP400 GATAD1 PALB2 PHF12 VCP
Column: M111.014407.pdf-2-Unnamed_6

Paper: PMC3316733
